Gene lists read by software from the paper's tables and supplementary files (Rummagene). Names were converted to human gene symbols, whatever the organism studied; row order is not kept.

Genes (22): AGER AGFG1 ANK1 B3GAT1 BID CD99 CDC27 DHX9 EIF1AX EPRS1 EREG FXR1 HES1 IGFBP2 IL1R2 IQGAP1 MYL11 MYL9 PLXNC1 SON TOP1 WASHC4
Column: Table_2.XLSX-Sheet1-Supplemental_Table_2_Tissue-specific_gene_expression_of_DEGs_identified_by_BioGPS
Caption: 23 genes that were expressed in a specific tissue or organ system using BioGPS (**Supplemental Table 2**)  Click here for additional data file

Genes (78): ACVR2B AFF3 AGER AGFG1 AHNAK ANK1 AP1S2 ASMTL ATRX B3GAT1 BAZ2A BCL11B BID CARD16 CD99 CDC27 CEMP1 CHD9 CSF2RA CSGALNACT2 CXorf38 CYBA DGKK DHRSX DHX9 EIF1AX EPRS1 EREG FAM229B FCGR2C FKBP15 FXR1 HADHA HDAC5 HECTD1 HES1 IGFBP2 IL1R2 INO80D IQGAP1 ITPRID2 JAK1 KDM6A KDM6B KHSRP MAP4 MED16 MYL11 MYL9 NLRC4 NSMAF PERM1 PLXNC1 POU2AF2 PTPN12 RPL37A SAFB2 SAMHD1 SLC25A6 SMC1A SON SRCAP STK11 TAOK1 TIA1 TOB1 TOP1 TPP2 UBE2O USP10 VPS13B VPS35 WASHC4 ZBTB38 ZFX ZG16B ZMIZ2 ZNF652
Column: fendo-11-00104.nxml--Gene_symbol
Caption: tissue-specific expression using the GeneCards database. All the genes of interest are shown in **Table 4**  Genes of interestFold changeCDC27CD99HECTD1CSF2RAAP1S2DHX9EREGIL1R2PLXNC1MYLPF

Genes (6): AGER ANK1 B3GAT1 IGFBP2 MYL9 UBE2O
Column: fendo-11-00104.nxml--Up-regulated
Caption: tissue-specific expression using the GeneCards database. All the genes of interest are shown in **Table 4**  Genes of interestFold changeCDC27CD99HECTD1CSF2RAAP1S2DHX9EREGIL1R2PLXNC1MYLPF

Genes (10): AP1S2 CD99 CDC27 CSF2RA DHX9 EREG HECTD1 IL1R2 MYL11 PLXNC1
Column: fendo-11-00104.nxml--Unnamed_3
Caption: tissue-specific expression using the GeneCards database. All the genes of interest are shown in **Table 4**  Genes of interestFold changeCDC27CD99HECTD1CSF2RAAP1S2DHX9EREGIL1R2PLXNC1MYLPF

Genes (119): ACVR2B AFF3 AGER AGFG1 AHNAK ANK1 AP1S2 ASMTL ATRX B3GAT1 BAZ2A BCL11B BEND7 BID CARD16 CCN6 CD84 CD99 CDC27 CEMP1 CHD9 CLASP1 COCH CSF2RA CSGALNACT2 CXCL5 CXorf38 CYBA CYRIA DGKK DHRSX DHX9 DNAJC7 EIF1AX EME1 EPRS1 EREG FAM229B FCGR2C FKBP15 FTCD FXR1 GJB3 HADHA HDAC5 HECTD1 HES1 IGFBP2 IGSF10 IL1R2 INO80D IQGAP1 ITCH ITGA2B ITPRID2 JAK1 KDM6A KDM6B KHSRP KRT75 LMF1 MAFG MAP4 MAP7D2 MED16 MYL11 MYL9 NLRC4 NSMAF PCM1 PDZK1IP1 PERM1 PIGQ PINLYP PLXNC1 POU2AF2 PRR30 PTOV1 PTPN12 RAVER2 RHOB RPEL1 RPL37A SAFB2 SAMHD1 SCAMP1 SLC17A1 SLC24A3 SLC25A6 SMC1A SMC3 SON SRCAP SRCIN1 SRPRA STK11 TAOK1 TCF3 THAP6 TIA1 TMPO TOB1 TOP1 TPP2 TRIM2 UBE2O USP10 USP9X VPS13B VPS13C VPS35 WASHC4 ZBTB38 ZEB1 ZFX ZG16B ZMIZ2 ZNF652 ZNF668
Column: Table_1.XLSX-Xm_TS_and_normal-Supplemental_Table_1_Differentially_expressed_genes_between_TS_patients_and_normal_individuals
Caption: upregulated and 234 downregulated genes were identified between Xp TS patients and normal individuals (**Supplemental Table 1**)  Click here for additional data file

Genes (440): ACAP1 ACSS1 ACTR2 ACVR2B ADAM20 AFDN AFF3 AGER AGFG1 AGFG2 AHNAK AKAP17A ALDH4A1 ALG13 AMN ANK1 ANKFY1 ANKRD50 ANO9 ANPEP AP1S2 ARAP1 ARLN ARSD ASMTL ASTN2 ATAD3C ATF5 ATF6B ATG9A ATN1 ATP11B ATP2A3 ATRX ATXN2L B3GAT1 B3GAT2 B3GAT3 B3GNT5 B3GNT7 BACH2 BAZ2A BCL11B BCL2L1 BCL2L14 BEND4 BEST4 BID BLK BLVRA BTBD19 C1QTNF4 C1QTNF6 C2orf81 C3AR1 CAPN15 CAPS CARD11 CARD16 CARD19 CARNS1 CASP2 CCAR2 CCDC137 CCDC163 CCDC180 CCHCR1 CD19 CD200R1 CD22 CD58 CD72 CD81 CD86 CD99 CDC25B CDC27 CDH1 CDK1 CELSR3 CEMP1 CEP57L1 CFLAR CGB1 CHD9 CIRBP CKAP2 CLCN1 CLCN7 CLEC4E CLEC5A CNBD2 COL6A2 COPG1 CORO7 CPED1 CRACDL CREBBP CRLS1 CRTC1 CRTC2 CRYZL1 CSF2RA CSGALNACT2 CTDSPL CXCR5 CXorf38 CYBA CYP19A1 DAZAP1 DBN1 DDX3Y DDX43 DEFB108B DEFB132 DGKK DHRSX DHX37 DHX58 DHX9 DISC1 DMTN DMWD DNAH1 DNAJB2 DNM1L DOCK7 DPF3 DRC11 DSE E2F2 EBF1 EBF3 EDC4 EEF1A2 EIF1AX ELAVL1 ELMO3 EMSY ENPEP EPB41L4B EPHA4 EPRS1 EPS8L2 ERC1 EREG ERLIN1 ETS2 EXD3 FAHD2A FAM221B FAM229B FBXL18 FCGR2A FCGR2C FCHSD1 FCRL2 FILIP1 FKBP15 FKBP5 FMO5 FN1 FOXK1 FOXN3 FOXRED2 FPR3 FXR1 GALK1 GCC1 GLB1L2 GLIPR1 GPR22 GPR68 GZMM HADHA HCFC1 HDAC11 HDAC5 HECTD1 HES1 HOOK2 HPX HS6ST1 HSD11B1L HSD17B12 IDUA IGFBP2 IL13RA1 IL1R2 IL6R IL9R INO80D INSL3 IQGAP1 IRF6 IRS2 ITGA1 ITPKB ITPRID2 ITPRIPL2 JAK1 JAKMIP2 JMJD1C JRK KCNT1 KCNV1 KDF1 KDM6A KDM6B KHDC3L KHSRP KIF1C KLF16 KMT2C KRI1 KYNU LACTB LENG8 LMF1 LMF2 LNX1 LOC728743 LPAR2 LPCAT4 LPL LRRC45 LRRC59 LRRC61 LTBP4 LYST MACF1 MAGEA4 MAK MALSU1 MAN1A2 MAP4 MAP4K1 MAST4 MCM4 MDFIC MDK MED16 MED28 MEX3D MFGE8 MICAL3 MILR1 MMP28 MS4A6A MSI2 MTHFR MTSS2 MUC20 MUC4 MYEF2 MYL11 MYL9 MYO15B MZB1 NAA40 NAIP NAMPT NCOA5 NCOR2 NDOR1 NDUFS1 NEURL4 NFATC1 NLRC4 NMNAT3 NOC4L NOL6 NPAS2 NPC1 NPRL2 NPRL3 NR1I3 NSMAF NXPE3 ODF2 OGA OGG1 OLFM1 OLFM3 ORMDL3 OVOL1 PBRM1 PCDHGA11 PDGFRB PERM1 PEX16 PEX6 PHACTR1 PHACTR2 PHYKPL PICALM PIDD1 PIK3R3 PIM2 PIP4P1 PLEKHF1 PLEKHG1 PLEKHG2 PLSCR1 PLXDC2 PLXNC1 PMP22 POLR2J2 POU2AF2 PPP1R9B PRICKLE1 PRKD1 PRP4K PRR35 PRR5 PRR5-ARHGAP8 PSPC1 PTBP3 PTMS PTPN12 RAB5C RBAK RBFOX2 RIOK3 RNASE4 RPL37A RRP12 RTL8A SAFB SAFB2 SAMHD1 SAP25 SBK1 SCGB2B2 SCNN1A SELENOO SESN2 SETD2 SETX SGMS2 SGSM2 SH3BP2 SH3GLB2 SHC3 SHOX2 SIRPG SIRT4 SKIC3 SLAIN2 SLC10A1 SLC25A6 SLC38A7 SLC6A16 SLC6A9 SMARCA4 SMC1A SOBP SON SOX13 SPDEF SPRR1A SPTBN1 SRCAP SRRM2 SSR3 ST14 STIMATE-MUSTN1 STK11 STRIP2 STS SUPT16H SV2A SV2C SYNC SYNJ2 SYNM TACR1 TAF6L TAGAP TAOK1 TCL1A TEF TET2 TFR2 THRAP3 THY1 TIA1 TJAP1 TLX2 TM7SF2 TMC5 TMEM177 TMPRSS13 TMT1A TNPO1 TOB1 TOP1 TOP3B TPP2 TRAPPC14 TRIM55 TRIQK TRO TRPA1 TSC22D4 TSPOAP1 TTBK2 TTC23 TTC38 TUBGCP6 TULP3 UAP1L1 UBE2O UBE2T UCHL1 UGT2B28 UPP2 USP10 VNN1 VPS13B VPS35 VPS53 WASHC4 WBP2NL WRAP53 WWC2 YBX2 ZBTB38 ZCWPW1 ZFP36L1 ZFR ZFX ZG16B ZMIZ2 ZNF208 ZNF652 ZNF687 ZNF718 ZNF76 ZNF777
Column: Table_1.XLSX-Xp_TS_and_normal-Unnamed_0
Caption: upregulated and 234 downregulated genes were identified between Xp TS patients and normal individuals (**Supplemental Table 1**)  Click here for additional data file

Paper: PMC7069359
